Gene lists read by software from the paper's tables and supplementary files (Rummagene). Names were converted to human gene symbols, whatever the organism studied; row order is not kept.

Genes (91): IL1B, STING1, SERPINE2, CXCL3, TIMP1, CDKN2D, IGF1, CCL26, IL27, CSF2RA, CXCL14, CCL8, SATB1, TNFRSF10C, MMP3, IL13, VEGFA, TNFRSF11B, CCL16, MMP10, TGFB1, IGFBP2, KITLG, MMP13, HGF, LGALS3BP, MACROH2A1, IGFBP3, CXCL8, MTOR, CCL13, EGF, CCL5, TIMP2, CCL4, IL7, IL15, FGF2, BCL2, CCL1, LGALS3, CDKN2B, AXL, IL6, CXCL5, TNF, IL6ST, PLAT, CCL20, PLAUR, CCL3, ICAM3, MMP1, ICAM1, EGFR, MIF, IFNG, AREG, MMP12, IGFBP4, CDKN1A, GLB1, NRG1, CXCL2, TP53, IGFBP6, SERPINB4, MMP14, LMNB1, CXCL11, CXCL1, PLAU, EREG, SPP1, IL1A, FAS, TNFRSF1A, CDKN2A, PCNA, IGFBP7, CCL11, CXCL13, FGF7, SERPINE1, CTSB, PIGF, CXCL10, SERPINB2, CCL2, ANG, CSF1
Column: 41419_2025_7915_MOESM2_ESM.xlsx-Table_S1-Table_S1_The_summerized_SASP_gene_set_employed_in_present_study

Genes (1705): MAP7D2, NOTUM, PLA2G12B, TBX1, DSP, SLC13A5, MYT1L, TEC, POU6F2, TTC39A, SKAP1, TECRL, GFRA1, GUCA1B, TMEM150B, PNPLA1, MMP10, TRIM72, CMKLR2, FPR1, GPR152, NOCT, NELL2, NCALD, PRKCG, IL24, BPIFC, PADI2, SMIM23, CAGE1, NRG3, IZUMO1, TNFRSF8, GRM8, PAX7, CRB3, MAP3K9, RASSF6, EGR3, DCLK3, TEX13C, C4orf17, TRPA1, SPEM3, CFAP43, ZFP92, AARD, CD163, PTH2R, RSPH10B2, CNGA1, KLF1, KCP, RYR1, ANKRD31, ANKRD30A, EFCAB5, C12orf56, TRPC4, CDCP1, NKAIN1, PLXDC2, IL36B, CLEC17A, TMEM151B, ZNF547, MS4A4A, ASB15, LRRC55, SPN, PTGES, IL33R, TRDN, CFAP119, GDF9, STX11, NKX1-2, FOXA3, BPIFB4, TRIM71, ITGA9, IL17REL, GZMM, FOXD4, GPR158, CLCA4, PNMA5, ABCG8, AQP2, CSF1R, SPATA31C1, ANKRD34C, KLHL33, SLAMF7, FAM47C, SLC9A2, SVOP, SSTR2, NXNL1, OTOGL, CALHM1, TINAGL1, ZNF296, GRIK3, CTAGE8, KLHL30, UCN2, BICDL2, POM121L2, STAP1, ASB5, MYH3, ALAS2, CXCR4, GPR37L1, SOX15, P2RX5, TGM1, BEST2, EFNA2, CCM2L, KCNJ16, CMTM2, RERGL, MAPK15, MYO3B, PROP1, RNF223, ZNF536, MATK, CKS2, IL13, PMAIP1, FAM194C, SYN3, STXBP5L, TRAT1, CAPN8, IL1A, TAX1BP3, RSPH9, ZNF433, CNTN4, CNGA2, GOLGA6B, MDFIC2, F9, EMX1, KLHL1, FABP12, TENT5D, CDC20B, HYAL4, NFILZ, FREM1, MGAM2, NDST3, SLC5A12, COL6A5, RASSF2, ATP6V0D2, TMEM236, NPPC, CSMD3, ACSM4, BNC1, PLEKHD1, TYW1B, MOBP, STPG1, AFF2, PTPRH, OLIG2, RNASE7, TP53AIP1, GALR2, PEAR1, OTP, TREM1, TNFSF14, LCE2C, CDC42BPG, UPP1, BHMT, CTNNA3, LGI4, FOSB, RASGEF1B, CD38, ATP10B, ST18, ASPNAT, LBHD1, CCDC38, SLC30A2, EYS, SPATA31G1, TRIM63, PLEK, SORCS3, SCN7A, IPCEF1, SLC26A8, SLC35G5, AZU1, ANGPT4, CCDC92B, SEPTIN14, PGC, MYO16, PYY, BCO2, KPTN, EPHA8, DOK2, CMYA5, MARVELD2, IL10RA, SLC7A10, F5, CD74, MROH6, CRB1, SUCNR1, ABCB5, LGSN, M1AP, TDRKH, ABCA12, PCDH17, NPTX2, CALHM3, CD14, OR4D10, ASIC4, XKR3, SATL1, LDHC, MRC1, CASS4, GABBR2, H2BC11, LTA, FAM241A, OLIG1, ZNF79, ATP2A1, AOC2, CDH23, PCDH19, OVGP1, TRIM10, RPS6KL1, MYH2, H4C5, PDC, AOC3, CBLIF, RGS7, B3GNT4, EMILIN2, SPMIP6, CCDC87, LRP2, RET, NPIPB15, SACK1A, NHLH1, SLFN12L, OCA2, ZNF57, SBK3, RASGRF1, TTLL9, CASQ1, C6, HAVCR2, CAPN11, ADHFE1, TEX11, SPI1, ADGRF4, KCNH2, ZNF77, NRXN2, HPSE2, RIC3, F13B, PRR32, GBP6, ATP1B4, HLA-G, GOLGA6L2, OPRK1, NPPB, SNAP91, CNN1, KLRG2, PIK3CG, CPN1, PDE6A, ADAMTS20, SLC4A1, OR2F1, FUT9, SHH, ACHE, ZNF721, RUBCNL, NPY2R, TMPRSS2, HAP1, VIP, GPR179, CA3, SERPINB12, SWSAP1, RAB3C, ELMOD1, RASIP1, PCDH8, CPNE7, NAT16, ADAMTS17, RGSL1, LYSET, KCNK5, GCSAM, GCGR, KLF5, SPINK1, ATF3, RSPH4A, HDGFL1, LRIT3, IQCF1, RNF148, SERPINB5, ETV7, PRODH2, C6orf132, DGKB, PHF24, DCX, FAM110C, PLA1A, F11R, TSLP, FCRL3, ARC, ATP2B2, SPATA16, NFKBIB, GNRH2, APOB, SLC12A1, RASL12, TTC4, SLC13A1, USH2A, FETUB, MMP8, FUT3, ZNF366, GRHL3, BAAT, ADAMTS6, PLAC8L1, RAB40A, STAR, KCNS1, TCN1, MAT1A, IFI30, TCERG1L, TAL2, ACTN3, TAF7L, ANO3, TMCC3, TRPC7, AIFM3, TMEM132E, SH2D1A, SPATA31D1, RXRG, SLC17A9, BANK1, ACTA1, APLNR, MAB21L3, GRIA2, ADPRH, VIPR2, ZDHHC22, SLC6A20, SLC30A3, ARX, SGCG, MARCO, MIPOL1, PROZ, CTSS, DEFB1, FBLL1, KCNH4, GK, CHRM2, MYCN, SBK2, ADGRG5, ZNF280A, HRH4, RAB19, MAS1, MATN4, GZMB, ZPLD1, ZFR2, RFPL4AL1, INSM1, HLA-DQB1, CGN, CRYM, RND1, VWA5B2, DNAJA4, H4C2, ALOXE3, GFI1B, NRAP, CSF2, TRIM40, GADD45G, MFSD2A, ZBED2, IKZF1, SFRP1, DNAH8, GRID2, FER1L6, SPRR3, IRX6, ELOVL7, LRRC3B, PGR, DLL4, CTSW, MEI4, CHST8, ABCB4, PILRA, SLC30A10, SLC52A1, NAA11, TAC3, REELD1, PPP1R3A, MYH10, BMP5, CDHR4, FGF11, OASL, ALPL, ITGAL, POU3F1, TRIM54, OPRM1, ECE2, MUC12, SERTAD1, DYTN, CD274, FAM90A12, UFSP1, CRTAM, MUC20, CALB1, TOPAZ1, ANKUB1, GOLGA6C, SLC6A15, SI, ARG1, LCN8, B4GALNT2, LPAR5, PTPN22, XG, CASZ1, HNF1B, PTPRT, MAGEB17, PNLIPRP3, FAM186A, ACSBG2, ZNF10, CCNA1, DMGDH, C2, ASB10, IL1R2, DCAF4L1, SPANXN1, ASXL3, XCR1, FAM209B, TFCP2L1, JPH3, CRLF2, DRC5, ANKRD18B, NYAP1, CIROZ, TBC1D28, CLDN6, MYH13, CACNA1S, FAM222A, VWDE, CRABP2, CCL24, ZNF442, FNDC7, ZNF474, ZNF468, OPRD1, SLITRK3, ZC3H12D, FOS, NXPE1, SMYD1, TSNAXIP1, MRGPRX3, SMIM35, CBY2, MYL4, LIN28B, SEMA4D, F13A1, SLC6A12, TAT, FGD3, COBL, CAMSAP3, MOGAT2, FFAR3, ST14, GREP1, SLC23A1, GPD1, DSG1, ASB2, VWA3A, GDA, FCRL1, HCLS1, TNFSF8, GREM1, ATP13A4, COL28A1, NPTX1, VWA7, LIN28A, AEN, CABYR, GTSF1L, CD244, INHBE, EGFLAM, SUSD5, ZNF831, SACK1C, DIRAS2, AADAC, FAM9B, TMPRSS11E, HLA-DRB1, SRMS, SAXO2, GSTO2, RASL10A, IRF4, XCL1, KCNT1, IKZF3, SYNE4, RPTN, AQP3, TUNAR, AMHR2, DENND1C, SMIM44, PRR18, ESPNL, PAX5, SERPINB7, SLC32A1, LRRC36, LRTM3, ZNF404, PKD1L2, CD36, TKTL1, SELE, TRIM55, NMU, LOC112694756, SYT6, IQANK1, DBX2, NOX4, KDM4D, NYAP2, HMGCS2, PAGE2B, COMP, MYEOV, H3C2, PKD2L1, TRPM6, CNBD2, MOV10L1, VSX2, CASKIN1, CSRNP1, SPTA1, H3C11, C19orf18, KBTBD8, DENND2C, GALR1, INPP5J, SIRPG, SMCO1, S100A10, CFAP161, HTR3A, RAPSN, ZNF804B, FOLH1, SSU72L6, PHYHD1, SASH3, PLA2G4D, ELF5, MAP1LC3B2, WIF1, KLF17, PTGS2, GAPT, CALCR, H1-4, ERFL, MYCT1, MUC19, ADAMTSL3, GABRA6, FGD5, CLDN14, ARHGAP40, GADD45B, RSPH10B, NOXRED1, TNFRSF11A, GRIN2C, FAM124B, SMPD3, MAL2, IRAK3, IL19, ANKRD18A, DCAF8L2, SCNN1B, NPFFR2, TMEM71, ERG, KLHL6, DBH, CAPNS2, TMC8, DSCAM, CELF4, ADCYAP1R1, IRF5, ZNF165, PLA2G10, PZP, PYGM, CLIC6, GJD4, HMX3, SCN1A, NUTM2E, POMZP3, SPACDR, TRPC5, PENK, NPHS1, STMN2, OPN5, MATN1, NCKAP1L, TSPAN8, CPA4, ESRP1, VSIR, NR1H4, IL11, RPGRIP1, HGD, MYO1A, CRISPLD2, CTSV, POU4F2, RUFY4, PCDHA9, SAPCD2, GABRQ, CXCL8, KLF10, GABRB2, CKM, EVI2B, VIL1, SSUH2, SMTNL2, OTOF, C1orf162, RUNX1T1, GMNC, CCR4, DIPK2B, LAMA1, H2BC7, TTN, DLGAP3, SLC8A2, DNAH14, MYORG, AQP6, CIBAR2, DKK2, CNFN, TMEM238, EVPL, KSR2, CD300LG, SLC38A4, ATG9B, SLC7A14, FAT2, C6orf141, RDH12, OR5B21, GARIN5A, DNAAF3, PTPN6, SACK1B, PDE6G, ENDOU, DMBX1, DPEP2NB, AMBN, ADAM18, ADAM7, TRPM2, GABRR3, ALLC, C12orf42, LRRC7, CILP, LAD1, CREM, RANBP17, SYT5, CHRNA2, PAK6, CNKSR1, CBFA2T3, ADCY5, GDPD4, HRK, SP140, SPMIP1, UGT3A1, PLEKHO1, SPINK5, ANKLE1, CHIA, SLC6A4, GRTP1, BMP8B, RADIL, DDN, PNP, TMPRSS7, CFAP65, UCP3, KCND2, GASK1B, HTR3B, CES3, VWA3B, WDR86, CTRC, ATP4A, NLRP9, IQSEC3, BCAS1, GRM1, SSX1, GRIA1, NDST4, FRK, MUC4, SIGLEC11, SIM1, BTG2, ESM1, H2BC15, DSC1, PLCXD3, SCX, ALX1, AQP10, JPH4, MACC1, BMP7, CDH15, SACK1H, CACNA2D2, SLC9A5, TDRD15, GRHL2, RASGRP4, KERA, CDH16, PRDM9, SLC26A7, KLHL35, EMCN, FRMPD1, ALK, FRG2, COX6B2, ADGRG6, C4orf50, ITIH3, UCP1, LRRC53, UNC13C, ADGRF3, HHATL, CLRN1, MMD2, SELPLG, SIGLEC1, KPNA7, LUZP2, SPINT1, CLVS2, CLCN1, MYBPC3, SPATA4, PLD6, NRK, TRPM5, SHOC1, PACSIN1, PTHLH, KCNJ12, ASGR1, TRPM8, ABCC11, MYOZ3, AKAP3, ADGRF5, LOC400499, TAFA2, RHOV, CHMP4C, TMEM176B, INPP5D, CRY1, ZNF385C, FSTL5, NRXN1, ABCB11, KCNJ9, SLC36A2, GBP7, MYO18B, DMRT3, FREM2, COL8A2, ANKRD34B, FLG, TUFT1, GBA3, ZNF722, TIGAR, ZNF620, CALN1, SEMA4A, MYCL, ADGB, MYOM3, KCNK12, CCR1, OTOG, CHRNA4, ERBB3, MFSD2B, CDHR1, NEURL3, PTAFR, MMRN1, RTL9, THEM4, PCDH11Y, ITGAD, ZNF114, CLEC18A, NR2E1, ODAPH, LHB, REN, ABL2, ITK, NWD1, MARCHF10, NGF, CTNNA2, PPP1R1C, FOXI3, VTCN1, MCAM, CUBN, ADPRHL1, SLC26A3, OAZ3, VGF, FUT7, MASP2, ABCC8, GRIN2B, BPIFB1, LIX1, TMPRSS11F, LAPTM5, VAV1, ERICH5, PRKCH, SV2B, SEC14L5, PIWIL2, IL12RB2, CCNP, PKP1, TMEM273, OLAH, CCL26, SGCZ, DNAH2, RAPGEF4, RFX4, SLC22A16, NLRC4, SPMIP7, DMRT1, IMPG2, PINLYP, SKOR2, FGL1, ZC3H12B, CYP11A1, PPP1R1B, KCNB2, ZNF432, FSHR, MYBPC1, PITPNM3, GAS7, DMBT1, MYH15, C6orf52, CLEC18C, MB21D2, PKLR, ACAN, WNT11, CHRND, CALCB, SEC14L3, ADM2, HTN1, DGKI, SLC6A3, SLC12A3, EML5, DUSP5, H3C8, ST6GAL2, LGI1, FGF22, S100A2, CCDC88B, KCNQ2, UNC5CL, HSH2D, APOM, CCK, MZB1, FOXR1, CXCL13, CPNE5, CD84, TEX14, IDO1, SLC22A25, GOLGA7B, SAMD7, TTC6, DNAH12, OR2AT4, OCLN, NR4A3, DMKN, MYLK2, RYR3, TMEM239, NKAIN2, SYNDIG1L, FLT4, PKD1L1, MYO15A, LINGO2, PLG, KLHL41, KRT34, MGAT3, CRTAC1, C10orf67, CACNA1B, CDH26, ACSM5, SLC17A8, LRRC74B, TUBB8, CST7, SYNPO2L, SIDT1, CUX2, PRLR, ZNF475, CHRM5, NWD2, DPP6, BMP8A, FAM53A, QPRT, BEST4, RNF112, KPRP, NPC1L1, TRPC6, CLDN9, COL20A1, ICAM3, TAFA4, SLC4A5, NCAN, CXCL14, C11orf96, TSGA10, ADGRA1, MEIOC, RTL4, LIPH, LRRC56, TFF2, MUC13, CAPN6, FGF9, AJAP1, TG, RGS6, ATP6V1G2, SLC49A3, DSC3, MYO7A, ITGB7, TCHH, PRELP, ENPP6, PLEK2, UPK1A, AIM2, RNF151, STEAP4, ADCY8, CLEC5A, FOXS1, MC2R, SLC8A3, RPS6KA6, GADL1, SERPINF2, WNK4, CPNE9, TIFAB, CD22, KCNN2, HHLA2, CSNK2A2IP, IL17RE, CPB1, C3, DUSP26, LHX5, TTLL8, MEP1B, MORC1, C8A, CCDC172, OTOA, KRTAP4-1, COL4A3, THEMIS, GOLT1A, EPYC, SHANK2, SCN4A, MYO15B, DAPP1, MUC3A, STYXL2, CNIH3, CLCA1, CR1, ZBTB43, LMNTD2, CYP27B1, CILP2, CNTN1, LITAFD, ACP3, SIGLEC16, DRC11L, PPP1R16B, ADGRV1, ATP13A5, ANHX, AK9, CABP1, BSPRY, UROC1, PTPRR, ZFP69, NOS3, ZNF385B, C9orf57, SLCO5A1, NIPAL1, LNP1, HTN3, CFB, IGSF10, DHDH, SYCP1, C20orf173, RUMY2, NIBAN3, COL26A1, PTGDR2, IL23A, KIAA1210, IFNB1, GALNT3, KCTD19, NPIPA3, COL10A1, CCNB3, SPARCL1, IFI27, TACR3, AGBL1, ZSCAN10, PIK3C2G, MAGEB6, LHFPL3, NUTM2B, BCL11B, PAK3, GRIN1, CR2, RSPH6A, METTL24, GPR32, RAG1, GLRA2, SLC6A13, NFATC2, GIMAP6, CLDN5, OR6B1, ANXA10, VRTN, DHRS9, RNF227, GCNT4, BAIAP3, CYP2C9, C5orf47, MEI1, PAH, BMP10, ITGA2B, PNMA6E, GDF7, NPIPB6, MEGF10, NRIP3, SLC5A2, LRRC43, INSRR, SH2D5, STXBP2, ASPN, HAND1, GIPR, SCRT1, CHRNA6, WSCD1, MCHR2, H1-0, EDA2R, SOX30, PKHD1, ADRA2A, DNAJC25, NRARP, SLC24A2, UGT2B28, MSLN, CTAGE4, SPRR2F, FLT3, WDR87, CASQ2, CFAP74, RAB39B, SH2D3C, MAFA, ADARB2, MST1R, GAD2, SLC35F1, KANK4, PDE4C, STMN4, RUNX3, MYOM1, WNT16, C7orf57, TINCR, HYDIN, CNTFR, TSGA10IP, CCDC177, RIMS2, IL16, IL20RB, PASD1, C13orf42, DCN, TMEM269, TSPYL2, DNAH3, MYH4, ZNF273, MALRD1, SIGLEC9, ANKRD65, KCNH5, HNF4A, LPL, IRF6, TIGD3, SYNPR, CATSPERG, FCRLA, APOE, ABCC9, ZC3H11D, IL31, OTUD7A, MYPN, SPAG17, LPA, SAXO5, CALCA, REM2, SLC22A2, SLAMF1, C7, VAMP8, CCDC148, KCNK10, GPR62, ANKRD1, TGFBR3L, CX3CR1, EBI3, DIABLO, ADAMTS16, SERPINA5, C1orf116, MAGEA8, LRFN2, HRH3, ALDH1A1, TTC29, PRRG2, CFAP57, GPR35, ITGAX, GPR15LG, CES4A, PCSK2, RFX6, B3GNT3, PI3, ELAPOR1, BEST3, ENTHD1, C1orf210, RGS22, IL1RN, KCNV1, SULT1A2, KIRREL2, RP1L1, SRRM5, RASL11B, RPH3A, CCDC17, MSH4, GLP2R, AVPR2, SOSTDC1, CPLX1, PREX2, SIAH3, GPR22, ZNF878, SCEL, PAGE3, VSIG4, CSF3R, ITGAM, TFEC, MTTP, TAS2R1, SNTG1, CYP4F3, NUGGC, ENO3, CAV2, GALNT14, WNT10A, GPR61, LSMEM2, RNF103-CHMP3, DLGAP1, GNG14, USP2, BICDL1, PPP2R2C, TDRD1, GPR83, GFI1, AQP8, CD200, TP63, MMP3, EGR2, KCNN1, SLC9C1, WIPF3, QPCT, SPNS1, CNTNAP5, NLRP10, SLC4A9, DSCAML1, MMP25, KIF19, SGK1, CCSER1, C19orf38, NCF2, GJB5, CELF5, HMCN2, FCRL2, GRHL1, TXK, FCRL5, GRAP2, PPP1R17, FOXD4L1, ZFP2, SPANXN3, CFAP20DC, GALNTL6, LEKR1, EXOC3L2, SAMSN1, MGAM, INSC, NALF2, DCDC2, RALYL, CACNA1E, SLC5A5, CNTNAP4, HLA-DQA2, PDZRN4, RRAD, FILIP1, EGR1, SLC30A8, NLRP5, RPRM, TACSTD2, JUP, AMPD1, ARMC3, DLGAP2, NKD1, ASB4, KCNH3, PTPRZ1, MLIP, EFCAB12, FAM156A, NOD2, PRRT4, KRT15, ART3, C4orf54, LY9, FGF10, GPR88, FGF18, DNAI1, GAL3ST1, WFDC3, PCP2, TBX21, TMC3, ACAP1, AKNAD1, SERTM2, NUP210L, LGR5, MMP12, UNC79, GIPC2, NOS1, NOP2, FNDC11, NPBWR1, HSBP1L1, MMP23B, TMEM119, SLFN14, CD8B, C21orf91, LMX1A, GCM1, ZNF256, ZMYND10, LHX3, COL2A1, ARHGAP27, SV2C, ANO4, HCN1, SH3RF2, MPO, SLC38A3, ABCA9, NT5DC4, TRIM31, LRRC66, TMEM130, MED26, CFTR, TEKT2, CACNA1I, NLRP12, KLC3, STARD8, KL, SRD5A2, ZNF233, ARHGAP36, NME8, TREML2, SLC4A10, SYT4, PLET1, PKHD1L1, KBTBD12, CD86, HPCAL4, GALNT6, FGF7, HDC, VWC2L, EPHA6, FYB2, TNFRSF9, F2, CYSLTR2, PRLHR, CCDC187, TSPAN13, DRD2, CASR, TTBK1, SLC27A6, STAB1, MMP1, C3AR1, SLC16A11, MCF2L2, RIMBP2, NBPF4, TREH, RELN, ZNF732, ZNF679, A2ML1, SHLD3, ALKAL2, SH3GL2, TNFSF11, RXFP4, SPHKAP, DCDC2C, PDX1, RNF212, UBL4B, INSM2, HHLA1, VSX1, CNR2, OR6M1, JSRP1, CRISP3, SGPP2, DLL3, TAGAP, SOX8, LBP, SHISA6, CDA, SMPDL3B, CABP7, OR2C3, HAL, SPRR2D, ANOS1, ASZ1, TMEM45B, PRKCB, CCDC27, NAP1L2, S100A9, SLC25A21, LMX1B, SLC6A17, ATP8B4, CCRL2, VANGL1, ADAMTS4, TGM7, CHRM4, HTR4, SLITRK4, SMPX, ARHGEF4, CELF2, CFAP53, ABCC2, GGTA1, DOK7, DNAH6, CHRDL2, MTMR11, PSTPIP2, ERMN, OR10G2, XKR4, PTPRQ, ARHGDIG, RAB37, THBS4, GUCA2A, EFCAB3, LCP1, KCNU1, NUDT17, MRGPRX2, EREG, KIF17, FBXW10B, ELAVL3, CERS3, ABCB1, CACNG5, COL17A1, HUS1B, GLRA3, F11, RPRML, FGFR4, MYO3A, ISM1, PIK3R6, LCN15, PKD1L3, PTGES3L, ACTN2, CFAP251, DOCK8, PDE2A, USP44, TFRC, HAVCR1, FBN3, SPATA12, MYH16, NPY1R, KIF1A, MUSK, FAM90A11, GABRR2, IRF7, MAGEC3, ABCA4, ERBB4, TSGA13, HEY2, CNTN2, PSKH2, ACBD7, CLIC5, SPDEF, PLN, ESRP2, ATP8A2, ACRBP, FOXN4, PON1, RSPO4, NKAIN4, TJP3, ISG20, STRC, SPDYA, NPR1, PRRG3, C20orf202, DACH2, PCDH11X, LYPD3, DKK4, STRA8, SLC25A48, SLC24A3, CASP14, EGR4, TTC24, CD53, TMPRSS11B, CCDC62, CCIN, MCF2L, MTMR7, C9orf153, ERN2, CFAP61, PXDNL, LAMB4, HSD3B2, H2AJ, LRRC9, IQCN, USP26, PRG4
Column: 41419_2025_7915_MOESM2_ESM.xlsx-Table_S5-Table_S5_Differential_expressed_genes_DEGs_between_indicated_Doxorubicin_treated_and_control_GBM_cell_samples

Genes (735): PARP15, TMEM132D, ZNF697, IL1B, GABRB1, MME, TEAD4, SOCS1, PLEK2, C2CD2, STXBP2, SRC, APOB, SMAGP, MYO7A, WNT9A, TPPP, ATP6V0D2, IER3, CFB, POPDC1, SSH1, DACH2, RAET1G, OTUD7B, PSTPIP2, ATP8B1, SLC16A7, MYO1H, CLGN, GALNT17, CDK15, GADD45B, GLIPR1, ANK1, ITGA11, DAZL, LAMB1, SCN5A, SPTBN2, TMC4, KCNS3, FGF5, H2BC21, H2BC18, CTSV, FGD6, MICAL1, HCN4, CD163L1, USP53, TNFRSF11B, PRRG4, XIRP2, ZFP69B, SEMA3A, LGALS2, ZNF831, RELN, PMAIP1, MUC19, FZD5, CHST1, NABP1, CD55, TLE3, MFAP3L, PTGS2, GINS4, ADARB2, LNX2, PTPRT, CNTNAP4, RASGRP3, DENND2D, SEC31A, BMF, TDRD1, LPA, SLC47A1, SGMS2, AOC3, CAMSAP3, DCDC2, NIPAL1, NTN4, GMNC, APOD, CD36, SLC25A30, STX11, SYT16, SLC35F4, FOSL2, PPFIBP1, ELF4, CCN1, TTN, ADGRL4, BAIAP2L1, GMPR, EXO1, KLF6, UMOD, FRK, COL6A5, FKBP1A, RAI14, KRT80, DLX1, ADCY8, STC2, FER1L6, HAPLN1, NFIL3, COL12A1, PPFIA2, NALF2, C3, VGF, PPEF2, MYH9, ANKRD28, TLR6, TBX15, ADRA1D, ZNF185, THBS1, AOX1, ANXA1, KDM7A, AFF2, MUC16, OSTN, CAPG, RERG, COL24A1, RNF17, DSC3, AK7, PRLR, DRC11L, TP63, STXBP5, PROM1, HSD11B2, C9, CNTN6, INHBB, DOCK5, PLXNA2, CLEC2B, SAMD12, RUNX1T1, PTGFR, SERPINB1, IGSF9B, VWF, PTPRB, ABCC12, GPR156, SHQ1, MICB, AHR, IQGAP1, LOX, RGS7, NCKAP1L, KCNH5, CCNE2, PPP1R15A, RUNDC3B, ATF3, GABRB2, SKAP1, ARHGAP18, E2F7, ADAMTS2, SGK1, S100A11, GJA3, UCP2, PTHLH, FOSB, TNFSF11, FAM186B, PEG3, PLEKHO1, GABRG1, ASS1, C12orf56, RYR2, STAMBPL1, MPP7, SLC7A6, QRFP, ICAM5, FCRL3, COL27A1, SGCD, ABCA4, PLEKHS1, CGAS, TGFBI, GCH1, RERGL, LONRF3, CMTM7, ANO4, EEF1AKMT4, CHRM4, ACHE, GIPC2, SLCO6A1, PPP1R3A, AHNAK, MEFV, CCDC112, CNTN4, RNF150, TMEM154, MET, ITM2A, CHML, COL2A1, SMPD3, PINLYP, ERMN, PRR16, RAET1E, EPHB1, ICAM1, GATA2, RAPH1, AGBL1, KCNB1, CPA4, DSG2, BIRC3, NAT16, STIL, TMEM255B, C7orf57, DDX4, DACT1, MAMDC2, LRRC8C, S100A2, ERRFI1, FRMD3, DLL1, EPHB6, HMCN2, PTPRC, MAP3K9, STK31, ITPR3, NMNAT2, CHRM2, RASL11B, SIRT1, RXFP2, MTFR2, DDI2, PDCD1, PRDM1, MID2, EMILIN2, HMGA2, IGF2BP1, SDC1, L1CAM, SLC24A4, PARP12, SV2B, FRMD4B, USH2A, CHST6, BMP2, SPHK1, ANGPT2, ZDHHC11B, RCSD1, PERP, PTAFR, DYSF, NR4A3, PPM1H, SH2D4A, LRP2, SYT10, ADPRH, HS3ST4, TTPA, DGKH, SLITRK6, TINCR, PGM2L1, FMO1, MYOZ2, SPOCD1, GAB3, IL23R, SERINC2, DLX2, CASP12, BRDT, CLDN14, DOCK8, EREG, FMN1, GAS2L3, SIX4, GALNT14, FSTL4, PDGFB, ADCY10, ABTB2, PXDN, FAM81A, KLF4, PRTG, IL6R, EMP1, GFRA2, ARFGEF3, AMIGO2, DHRS9, BANK1, STK26, CLMP, PDZRN3, PAK5, NT5DC3, REPS2, FLI1, PIP5K1B, DNAI3, GRM4, FSCN3, ZNF823, SARNP, DKK1, LIPH, FOSL1, CCDC186, RP1, PGAP4, ANXA13, SDK2, PKP2, STX3, SMIM43, DLL4, BRCA2, CATSPERB, MYO1E, BCO2, PRRX2, KCNQ3, OAZ3, WDR72, ARHGAP10, ACSL5, ENTREP1, CDHR2, COL1A1, ST6GALNAC3, NRROS, AK5, CFAP57, GALNTL6, STAT4, BCOR, FGFR3, IGFBP6, CARD10, UPP1, MALT1, CD44, HPRT1, FCRL5, HMCN1, SGCG, EFCAB3, PCOLCE2, NR4A2, NCR3LG1, THEM5, S100A13, PTPN22, LAMC2, CRHR2, CLCA4, SLC30A2, C3AR1, VGLL2, PPARG, MRPS24, INPP4B, MOGAT2, RXFP1, TGFBR2, DOCK11, CCSER1, FLNC, LRRFIP1, MORC1, SULF2, ACAN, ABCC11, SLC30A3, PTPRJ, H4C8, FNDC1, SCN3B, PIK3C2G, GRM8, FABP3, PTPRM, HRK, PALM2AKAP2, SHANK2, CPNE7, CREG2, PKHD1, LAMA1, BMP6, CD109, MLKL, FOXL2, HECW1, SLCO1A2, TLR2, RYBP, TGFA, CCND1, POC1B-GALNT4, IGFBP5, TENT5C, PLAU, CNTNAP2, ANKS4B, PAPSS2, A4GALT, AVPR1A, IHO1, LATS2, ABCG8, IL13RA1, SMAD6, TP53I11, GIMAP8, C1orf146, TAF4B, VCAN, CAMK1D, CLSPN, ANTXR2, MEDAG, CNTN2, BMP4, RFX6, ABCC6, IKZF1, UCN2, ANK3, SH3RF2, MAP2K3, PPP1R18, CYP2C9, AGMAT, SYT12, NDRG1, DIXDC1, ENPP1, SACK1G, PRDM16, CCN2, ROS1, IL20RB, DIAPH1, PDE11A, ACP7, GEM, APOBEC4, CD24, ATG9B, RARB, DCBLD2, BDNF, KLF10, AKR1B10, HS6ST3, MCAM, SUCNR1, PCDH8, ALPK1, CHGB, ERO1A, ADRA1B, NT5C2, PTPRU, KCNK6, SI, EXTL1, GPRC5A, SLC13A1, BATF3, IL31RA, CDYL2, TFEC, IFFO2, PSD4, HRH2, MAP3K7CL, SERPINE1, PHLDA2, KBTBD8, ACSM2B, KLHL1, GRM2, EPB41L4A, RASSF3, FNDC7, SLC9A2, TNIP3, NHSL3, MARVELD1, GRIP1, ABCB1, POU6F2, SLC43A1, PPTC7, TPK1, SLC52A1, DAPP1, HES7, DDIT3, GABRG2, SYT14, TGM2, KCP, ITPRIP, KIAA1217, SLC6A17, DUSP1, ACVR1, SMAD7, C21orf91, CYP1B1, KSR2, MROH9, ECM1, FHOD3, TRIM67, PAPPA2, MMP3, CDC42EP3, UTS2B, CCDC117, HMGCLL1, NEXN, FHL2, MAGED4B, SLC7A14, TRIM7, HTRA3, RASGRF1, NWD2, CDR2L, KCND2, HSPB8, PLCB4, GPNMB, LIX1, ULBP2, CCDC170, CHST3, CENPM, RGS3, ABCC3, CALCR, CHRNA3, SAMD11, IFITM2, HYAL3, DEPDC7, TUFT1, ITSN2, MAFF, INKA1, CATSPERE, IL1R1, ZDHHC11, ABCB5, TNR, HAPLN3, RASSF6, SH2D5, SLCO4A1, CDH12, PECAM1, CHRNA5, CCDC178, NPR3, ABL2, CACNA1C, ZIC2, KCNK12, SERTAD2, TYRP1, GPC3, TFPI2, ATCAY, SLC12A1, KCNB2, SPATA16, MCF2L2, HYPK, JPH2, SPX, FLT1, PLEKHG7, PLCXD3, RUNX2, CACNA1A, EDAR, PIM1, SLC17A8, RCC1, SPAG1, ADGRE2, MMRN1, FKBP1C, COL4A4, RAB3C, DAPK2, TBC1D9, SLC26A3, ALPK2, F12, ADPRHL1, CYTH4, ARHGAP28, CPVL, PTPRO, TNFAIP2, SYT7, BICDL1, MSRB3, PTGS1, UNC13C, OCLN, MICAL2, ROR2, PRKCB, A1CF, PPP2R2C, AMOTL2, NOS1, STAB1, TRMT1L, EHD4, SV2C, BCL2L11, RRAD, MACC1, PDK4, ACP3, COL8A1, SYNPO2, WEE1, LAPTM5, RGSL1, RASSF1, CFAP20DC, LURAP1L, LRRC15, ZBTB16, PNP, MYCL, OCIAD2, STK17B, HNF4A, HOXB9, AHNAK2, MYO1B, CHST8, AP1S3, KANK3, TMEM106A, SLCO4C1, PLS1, ADAMTS14, SYNE3, MYO3A, BNC2, PRKCH, ADAMTSL3, ATP8A2, NIPAL2, TRIM36, DNAH11, TMEM63C, TACC2, DNAH5, CD84, SORCS1, DUSP5, LMX1B, GRM1, SYTL2, CLEC3B, HIVEP3, MYO1D, VDR, CISH, TBC1D8, MAML3, TEX15, AEN, LTBP2, PTPRH, NKX3-1, FRRS1, JMJD6, COL3A1, DRD2, WNT16, ANKRD18A, DNAH8, TNFRSF13C, BCAS1, IL11
Column: 41419_2025_7915_MOESM2_ESM.xlsx-Table_S5-Unnamed_5

Paper: PMC12334699 (part 1 of 2)
